Source: Rummagene, which extracts columns of genes from supplementary tables. Genes are given as human symbols even where the study used another organism, and not in the table's order.

Genes (9): MCL1, BCL2L12, CXCR5, SRSF1, SRSF2, IRF1, EZH2, MAPK10, IL24
Column: 41467_2023_37648_MOESM6_ESM.xlsx-Fig3C-GeneID
Caption: Source Data

Genes (45): BUB3, LIG3, NUSAP1, SRSF2, AIMP2, HNRNPA3, CHEK1, EIF3J, EIF1AX, MRPL9, SRSF1, NAMPT, DKC1, HMMR, HNRNPA1, PRC1, SRSF10, KIF20B, ARID4A, KIF5B, DRAM1, MCL1, TOP2A, DR1, PSMC6, YTHDC1, GCH1, SQSTM1, NINJ1, IFRD1, SYNCRIP, EZH2, SMC4, SERPINB8, POLE3, HNRNPU, PSMA2, PSMD7, PRPF31, PCBP1, SSB, IRF1, SFPQ, TOP1, TARDBP
Column: 41467_2023_37648_MOESM6_ESM.xlsx-Fig4C-Genes
Caption: Source Data

Genes (90): ZCCHC14, GOLM1, GDF11, NAALAD2, ARL2BP, IL24, GPSM2, GNAL, RAB6B, CCDC107, USP35, ZNF337, CCNA2, HSD17B1, FGD1, FEM1A, RHOF, GPM6B, PLLP, ANGPTL1, ZSCAN32, MTMR3, SLC26A1, EVA1B, MASP2, FAM13A, EPHX1, ACOT13, ETFBKMT, PGAM2, PDE5A, ANKH, C1orf54, SNX21, RBPMS, ZBTB46, SMPD3, ADAM22, MTMR7, SLC7A6OS, ASB16, MTSS2, FBXO40, PCDH12, MYH10, MMP24, PLCE1, ITGA2, GRAP, CD244, ESR2, SEMA6A, TSSK4, CCNB2, TCF7L1, SDR39U1, CA14, IPPK, ZC2HC1C, B3GAT2, DDTL, PAPLN, RAVER2, TMEM53, TSSK3, OPN3, MAP1B, LHX4, C19orf44, RWDD2B, SLC24A1, ALKBH4, XAF1, EMC6, AVPR2, LNX1, FOXM1, CCNK, MXRA8, BCL2L12, NRIP2, SNX22, CXCR5, MAPK10, WNT16, PPP1R1A, FRMD4A, OAZ3, ARHGEF39, PTCD1
Column: 41467_2023_37648_MOESM5_ESM.xlsx-Sheet1-ID
Caption: and relapse status was analysed. Differentially upregulated genes at relapse included CXCR5, IRF1 and EZH**2**  Supplementary Data 2

Genes (34): SLFN5, CDCA4, NIPAL4, KLF5, KANSL1L, B3GNT7, MAP3K8, VPS37B, DSE, RND1, RIC8B, SPN, IQSEC1, CDK5R1, CDYL2, CD6, EVA1B, NFIL3, BANK1, MNMIP1, MT2A, AKAP12, ZNF165, CLIP4, TIGD2, BCL2L11, MAP4K4, FAM229A, MPEG1, ABCB1, ROR1, PRDM1, DENND3, DUSP5
Column: 41467_2023_37648_MOESM4_ESM.xlsx-Differentially_expressed_genes-ID
Caption: grouped into MRD responders if they had very deep response to therapy (MRD6, i.e. <**1**)  Supplementary Data 1

Paper: PMC10113251
